Paper: PMC12185327
Gene lists read by software from the paper's tables and supplementary files (Rummagene). Names were converted to human gene symbols, whatever the organism studied; row order is not kept.

Column: 41380_2025_2891_MOESM2_ESM.xlsx-Supp_Table_5-Supplementary_Table_5_LC-MS_MS_on_MDD_suicide_n_43_and_neurotypical_comparison_n_41_DLPFC_samples
Genes (2181): A2M, AAK1, AARS1, AASDHPPT, ABAT, ABCB8, ABCD3, ABHD10, ABHD12, ABHD16A, ABI1, ABI2, ABLIM1, ABLIM2, ABR, ABRACL, ABRAXAS2, ACAA1, ACAA2, ACACA, ACAD9, ACADM, ACADSB, ACADVL, ACAT1, ACAT2, ACBD7, ACLY, ACO1, ACO2, ACOT13, ACOT2, ACOT7, ACOT9, ACP1, ACSF3, ACSL1, ACSL3, ACSL6, ACSS1, ACSS3, ACTA2, ACTBL2, ACTN1, ACTN2, ACTN4, ACTR1A, ACTR1B, ACTR2, ACTR3, ACTR3B, ACYP2, ADAM10, ADAM11, ADAM22, ADAM23, ADAP1, ADCY2, ADD1, ADD2, ADD3, ADGRL1, ADH5, ADPRS, ADSS2, AFG3L2, AGAP1, AGAP2, AGAP3, AGFG1, AGK, AGL, AGPAT3, AGRN, AGT, AHCY, AHCYL1, AHCYL2, AHNAK, AHNAK2, AHSA1, AIFM1, AIMP1, AIP, AK1, AK3, AK4, AK5, AKAP12, AKR1A1, AKR1B1, AKR1C2, AKR7A2, AKT3, ALAD, ALCAM, ALDH1A1, ALDH1L1, ALDH2, ALDH3A2, ALDH4A1, ALDH5A1, ALDH6A1, ALDH7A1, ALDH9A1, ALDOA, ALDOC, ALKBH8, AMPD2, AMPH, ANK1, ANK2, ANK3, ANKFY1, ANKS1B, ANLN, ANP32A, ANXA1, ANXA11, ANXA2, ANXA3, ANXA4, ANXA5, ANXA6, ANXA7, AP1B1, AP1G1, AP1M1, AP2A1, AP2A2, AP2B1, AP2M1, AP2S1, AP3B2, AP3D1, AP3M2, APBB1, APEH, APEX1, APLP1, APMAP, APOA1, APOD, APOE, APOL2, APOO, APOOL, APP, APPL1, AQP4, ARCN1, ARF4, ARF5, ARF6, ARFGAP1, ARFGEF2, ARFGEF3, ARFIP2, ARHGAP1, ARHGAP21, ARHGAP26, ARHGAP35, ARHGAP44, ARHGDIA, ARHGEF2, ARHGEF7, ARL1, ARL15, ARL2, ARL3, ARL6IP1, ARL6IP5, ARL8A, ARL8B, ARMC1, ARMC8, ARPC1A, ARPC2, ARPC3, ARPC5, ARPC5L, ARRB1, ASAH1, ASAP1, ASPH, ASRGL1, ASS1, ASTN1, ATAD1, ATAD3A, ATAT1, ATG3, ATG7, ATG9A, ATIC, ATL1, ATOX1, ATP1A1, ATP1A2, ATP1A3, ATP1B1, ATP1B2, ATP1B3, ATP2A2, ATP2B1, ATP2B2, ATP2B3, ATP2B4, ATP5F1A, ATP5F1B, ATP5F1C, ATP5F1D, ATP5ME, ATP5MG, ATP5MK, ATP5PB, ATP5PD, ATP5PF, ATP5PO, ATP6AP1, ATP6AP2, ATP6V0A1, ATP6V0C, ATP6V0D1, ATP6V1A, ATP6V1B2, ATP6V1C1, ATP6V1D, ATP6V1E1, ATP6V1F, ATP6V1G1, ATP6V1G2, ATP6V1H, ATP8A1, ATP9A, ATPAF1, ATXN10, AUH, AVL9, B4GAT1, BAG5, BAG6, BAIAP2, BASP1, BAZ2A, BCAM, BCAN, BCAS1, BCAS3, BCAT1, BCL2L13, BCR, BCS1L, BDH1, BDH2, BIN1, BLMH, BLVRA, BLVRB, BOLA2, BPNT1, BRAF, BRD10, BRI3BP, BROX, BRSK1, BRSK2, BSCL2, BSG, BSN, BUB3, C11orf68, C1QBP, C2CD2L, C2CD4C, C2CD5, C3, CA1, CA2, CA4, CAB39, CAB39L, CABP1, CACNA2D1, CACNG8, CACYBP, CADM1, CADM2, CADM3, CADM4, CADPS, CALB1, CALB2, CALML3, CALR, CALU, CAMK1, CAMK1D, CAMK2A, CAMK2B, CAMK2D, CAMK2G, CAMK4, CAMKK1, CAMKK2, CAMKV, CANX, CAP1, CAP2, CAPG, CAPN1, CAPN2, CAPN5, CAPNS1, CAPRIN1, CAPZA1, CAPZA2, CAPZB, CARMIL2, CARNS1, CARS1, CASK, CASKIN1, CAST, CAT, CBR1, CBS, CCAR2, CCDC136, CCDC22, CCDC6, CCNY, CCS, CCT2, CCT3, CCT4, CCT5, CCT6A, CCT7, CCT8, CD200, CD47, CD81, CD82, CD9, CD99L2, CDC37, CDC42, CDC42BPB, CDH13, CDH2, CDIPT, CDK18, CDK5, CDS2, CEND1, CEP170B, CFL1, CFL2, CHCHD3, CHCHD6, CHGB, CHL1, CHMP3, CHMP4B, CHN1, CHP1, CIAPIN1, CIRBP, CISD1, CISD2, CIT, CKAP4, CKAP5, CKB, CKMT1A, CLASP1, CLASP2, CLCN4, CLCN6, CLDND1, CLIC4, CLINT1, CLIP1, CLIP2, CLPTM1, CLSTN1, CLTA, CLTB, CLTC, CLU, CLVS2, CMAS, CMBL, CMPK1, CNDP2, CNKSR2, CNN3, CNP, CNRIP1, CNTFR, CNTN1, CNTN2, CNTNAP1, CNTNAP2, CNTNAP5, COASY, COMT, COPA, COPB1, COPB2, COPG1, COPS2, COPS3, COPS4, COPS5, COPS6, COPS7A, COPS8, COQ5, COQ8A, COQ9, CORO1A, CORO1B, CORO1C, CORO2A, CORO2B, COX4I1, COX5A, COX5B, COX6B1, COX7A1, COX7A2, COX7A2L, COX7C, COXFA4, CPE, CPLX1, CPLX2, CPNE2, CPNE4, CPNE5, CPNE6, CPOX, CPPED1, CPSF3, CPT1A, CRABP1, CRAT, CREG1, CRIP2, CRK, CRKL, CRMP1, CRTAC1, CRYAB, CRYL1, CRYM, CRYZ, CRYZL1, CS, CSDE1, CSE1L, CSNK1E, CSNK2A1, CSNK2A2, CSNK2B, CSRP1, CST3, CSTB, CTBP1, CTNNA2, CTNNB1, CTNND1, CTNND2, CTPS1, CTSB, CTTN, CUL1, CUL2, CUL3, CUL4B, CUL5, CUTA, CYB5B, CYB5R1, CYB5R3, CYC1, CYCS, CYFIP1, CYFIP2, CYRIA, CYRIB, CYSTM1, CYTH2, CZIB, DAG1, DARS1, DARS2, DBI, DBN1, DBNL, DBT, DCLK1, DCLK2, DCPH1, DCTN1, DCTN2, DCTN3, DCTN4, DCTN5, DCTN6, DCXR, DDAH1, DDAH2, DDB1, DDHD2, DDOST, DDT, DDX1, DDX17, DDX39B, DDX3X, DDX5, DDX6, DECR1, DGKB, DGKZ, DHX15, DHX9, DIABLO, DIP2A, DIP2B, DIRAS1, DIRAS2, DKK3, DLAT, DLD, DLG1, DLG2, DLG3, DLG4, DLGAP1, DLST, DMAC2L, DMTN, DMXL2, DNA2, DNAJA1, DNAJA2, DNAJA3, DNAJA4, DNAJB1, DNAJB11, DNAJB2, DNAJB4, DNAJB6, DNAJC11, DNAJC13, DNAJC5, DNAJC6, DNM1, DNM1L, DNM2, DNM3, DNPH1, DOC2A, DOCK3, DOCK4, DPM1, DPP10, DPP3, DPP6, DPP8, DPYSL2, DPYSL3, DPYSL4, DPYSL5, DST, DTD1, DUSP3, DUT, DYNC1H1, DYNC1I1, DYNC1I2, DYNC1LI1, DYNC1LI2, DYNLL1, DYNLL2, DYNLRB1, ECH1, ECHDC1, ECHS1, EDF1, EEA1, EEF1A2, EEF1B2, EEF1D, EEF1G, EEF2, EFHD2, EHD1, EHD3, EIF2AK2, EIF2S1, EIF2S2, EIF3A, EIF3B, EIF3D, EIF3F, EIF3H, EIF3I, EIF3J, EIF3L, EIF3M, EIF4A1, EIF4A2, EIF4A3, EIF4G1, EIF4G2, EIF4G3, EIF4H, EIF5, EIF5A, EIF6, EIPR1, ELAVL1, ELAVL3, ELAVL4, ELOB, ELOC, EMC1, EMC2, EMD, EML2, ENAH, ENDOD1, ENO1, ENO2, ENO3, ENOPH1, ENPP6, ENSA, EPB41L1, EPB41L2, EPB41L3, EPDR1, EPHA4, EPHX1, EPN1, EPN2, EPRS1, EPS15L1, ERC1, ERGIC1, ERLIN2, ERMN, ERO1A, ERP29, ERP44, ESD, ESYT1, ESYT2, ETF1, ETFA, ETFB, ETFDH, EVL, EXOC1, EXOC2, EXOC4, EXOC5, EXOC7, EZR, FABP3, FABP5, FABP7, FAF1, FAH, FAHD2A, FAM171A1, FANCI, FARP1, FARSA, FARSB, FASN, FBXL16, FBXO2, FBXO41, FCSK, FDPS, FECH, FERMT2, FGA, FGB, FGF12, FGG, FH, FHIT, FHL1, FIBP, FIS1, FKBP2, FKBP3, FKBP4, FKBP8, FLG2, FLNB, FLOT1, FLOT2, FMNL2, FMR1, FN3K, FN3KRP, FRRS1L, FSCN1, FSD1, FSD1L, FTH1, FTL, FUBP1, FUS, FXYD6, FXYD7, FYN, G3BP2, G6PD, GAB4, GABARAPL2, GABBR1, GABBR2, GABRA1, GABRB2, GABRB3, GABRG2, GAD2, GANAB, GAP43, GAPDH, GAPVD1, GARS1, GART, GAS7, GATD1, GATM, GBE1, GCDH, GCLC, GCSH, GDA, GDAP1, GDAP1L1, GDE1, GDI1, GDI2, GET3, GET4, GFAP, GFM1, GGCT, GGH, GHITM, GIPC1, GIT1, GJA1, GK, GLG1, GLIPR2, GLO1, GLOD4, GLRX, GLRX3, GLS, GLUD1, GLUL, GMPPA, GMPS, GNA11, GNA13, GNAI1, GNAI2, GNAI3, GNAO1, GNAQ, GNAS, GNAZ, GNB1, GNB2, GNB4, GNB5, GNG2, GNG3, GNG4, GNG7, GNL1, GNPDA1, GORASP2, GOT1, GOT2, GPC1, GPD1L, GPD2, GPHN, GPI, GPM6A, GPM6B, GPR37L1, GPS1, GPX1, GPX4, GRB2, GRHPR, GRIA2, GRIA3, GRIA4, GRIN1, GRIN2B, GRIPAP1, GRK2, GRM2, GRM3, GRM5, GRPEL1, GSDME, GSK3A, GSK3B, GSN, GSPT1, GSR, GSS, GSTK1, GSTM2, GSTM3, GSTM5, GSTO1, GSTP1, GUCY1B1, GUK1, GYG1, H1-0, H1-10, H3-7, H4C1, HACD3, HADH, HADHA, HADHB, HAGH, HAPLN1, HAPLN2, HAPLN4, HARS1, HBA1, HBB, HBD, HCN1, HDGF, HDGFL2, HDGFL3, HDHD2, HDLBP, HEBP1, HEBP2, HEPACAM, HGS, HIBADH, HIBCH, HINT1, HINT2, HINT3, HIP1R, HK1, HMGB1, HMGCS1, HMOX2, HNRNPA0, HNRNPA1, HNRNPA2B1, HNRNPA3, HNRNPC, HNRNPD, HNRNPDL, HNRNPH1, HNRNPH2, HNRNPH3, HNRNPK, HNRNPL, HNRNPLL, HNRNPM, HNRNPR, HNRNPU, HOMER1, HOOK3, HP, HP1BP3, HPCA, HPCAL1, HPCAL4, HPRT1, HPX, HRAS, HRNR, HSD17B10, HSD17B12, HSD17B4, HSD17B8, HSDL2, HSP90AA1, HSP90AB1, HSP90B1, HSPA12A, HSPA13, HSPA2, HSPA4, HSPA4L, HSPA5, HSPA9, HSPB1, HSPD1, HSPE1, HSPE1-MOB4, HSPH1, HTRA2, HTT, HUWE1, HYOU1, IAH1, IARS1, IARS2, ICAM5, IDH1, IDH2, IDH3A, IDH3B, IDH3G, IDI1, IGBP1, IGSF21, IGSF8, IGSF9B, ILF2, ILF3, IMMT, IMPA1, IMPDH2, INA, INF2, INPP1, INPP4A, INPP5A, IPO5, IPO7, IQGAP1, IQSEC1, IQSEC2, IRGQ, ISOC1, ISOC2, IST1, ITGAV, ITGB1, ITGB8, ITM2B, ITM2C, ITPKA, ITPR1, ITSN1, ITSN2, IVD, JAM2, JAM3, JPT1, KARS1, KATNAL1, KBTBD11, KCNA1, KCNA2, KCNA3, KCNAB2, KCNMA1, KCTD12, KDSR, KGD4, KHDRBS1, KHSRP, KIAA0513, KIAA1217, KIAA1671, KIF1A, KIF21A, KIF2A, KIF3A, KIF3B, KIF5B, KIF5C, KIFAP3, KLC2, KPNA4, KPNA6, KPNB1, KRAS, KRT1, KRT2, KTN1, KYAT1, KYAT3, L1CAM, L2HGDH, LAMP1, LAMP2, LAMTOR1, LAMTOR3, LAMTOR5, LANCL1, LANCL2, LAP3, LARP1, LARS1, LASP1, LCMT1, LDHA, LDHB, LETM1, LGALS1, LGALS3BP, LGALSL, LGI1, LGI3, LHPP, LIMCH1, LIN7A, LIN7C, LINGO1, LIPE, LLGL1, LMAN2, LMNA, LMNB2, LNPEP, LNPK, LONP1, LRP1, LRPPRC, LRRC40, LRRC47, LRRC59, LRRC8A, LRSAM1, LSAMP, LSM2, LTA4H, LYPLA2, LYPLAL1, LZTFL1, M6PR, MACF1, MACROD1, MACROH2A1, MADD, MAG, MAGI2, MAL2, MAOA, MAOB, MAP1A, MAP1B, MAP1LC3A, MAP1S, MAP2, MAP2K1, MAP2K2, MAP2K4, MAP4, MAP6, MAP6D1, MAP7D1, MAPK1, MAPK10, MAPK3, MAPK8IP3, MAPRE1, MAPRE2, MAPRE3, MAPT, MARCKS, MARK2, MARK3, MARS1, MAT2A, MAT2B, MATR3, MBLAC2, MBOAT7, MBP, MCAM, MCCC1, MCCC2, MCTS1, MDH1, MDH2, ME1, ME2, ME3, MECP2, MECR, MFF, MFN2, MFSD6, MGLL, MGST3, MIEN1, MIF, MINK1, MLEC, MLF2, MMAB, MMS19, MMUT, MOG, MOGS, MON2, MPI, MPP1, MPP2, MPV17, MRI1, MROH1, MRPS22, MRPS9, MSN, MT-ATP6, MT-CO1, MT-CO2, MT-CYB, MT-ND1, MT-ND4, MT-ND5, MT-ND6, MTCH1, MTCH2, MTCL3, MTDH, MTHFD1, MTMR1, MTMR2, MTOR, MTURN, MTX2, MVP, MYADM, MYDGF, MYEF2, MYH10, MYH14, MYH9, MYL6B, MYO18A, MYO1D, MYO5A, MYO6, NACA, NADK2, NAE1, NAGK, NAMPT, NANS, NAP1L1, NAP1L4, NAP1L5, NAPA, NAPB, NAPG, NARS1, NAXD, NAXE, NBEA, NCALD, NCAM1, NCAM2, NCAN, NCDN, NCEH1, NCK2, NCKAP1, NCKIPSD, NCLN, NCOA7, NCS1, NCSTN, NDEL1, NDRG1, NDRG2, NDRG3, NDRG4, NDUFA10, NDUFA12, NDUFA13, NDUFA2, NDUFA3, NDUFA5, NDUFA6, NDUFA7, NDUFA9, NDUFAB1, NDUFAF3, NDUFAF4, NDUFB10, NDUFB3, NDUFB4, NDUFB8, NDUFB9, NDUFS1, NDUFS2, NDUFS3, NDUFS4, NDUFS5, NDUFS6, NDUFS7, NDUFS8, NDUFV1, NDUFV2, NDUFV3, NEBL, NECAB1, NECAB2, NECAP1, NECTIN1, NEDD4L, NEDD8-MDP1, NEFH, NEFL, NEFM, NEGR1, NENF, NEO1, NFASC, NFS1, NFU1, NGEF, NHERF1, NIF3L1, NIPSNAP1, NIPSNAP2, NIPSNAP3A, NIPSNAP3B, NISCH, NIT1, NIT2, NLGN2, NLN, NME1-NME2, NME3, NMT1, NNT, NONO, NOVA1, NPEPPS, NPLOC4, NPM1, NPTN, NPTX1, NRAS, NRBP1, NRBP2, NRCAM, NRXN1, NRXN3, NSF, NSFL1C, NT5C2, NT5DC1, NT5DC3, NT5E, NTM, NTRK2, NUCB1, NUCKS1, NUCLEOLIN, NUDC, NUDCD3, NUDT2, NUDT3, NUDT4, NUDT5, NUMBL, NUTF2, OAT, OCIAD1, OCRL, OGA, OGDH, OGDHL, OGT, OLA1, OLFM1, OMG, OPA1, OPALIN, OPCML, OPTN, OSBP, OSBPL1A, OSBPL8, OTUB1, OXCT1, OXR1, OXSR1, P4HB, PA2G4, PABPC1, PABPC4, PACS1, PACSIN1, PACSIN2, PADI2, PAFAH1B1, PAFAH1B2, PAICS, PAK1, PAK2, PALM, PALM2AKAP2, PALS2, PANK4, PARK7, PARP1, PARVA, PBXIP1, PC, PCBD1, PCBP1, PCBP2, PCCA, PCCB, PCDH1, PCDH9, PCLO, PCMT1, PCSK1N, PCYOX1, PCYOX1L, PCYT2, PDAP1, PDCD5, PDCD6, PDCD6IP, PDE12, PDE1A, PDE1B, PDE2A, PDE6D, PDHA1, PDHB, PDHX, PDIA3, PDIA4, PDIA6, PDK2, PDK3, PDXK, PDXP, PEA15, PEBP1, PEF1, PEPD, PEX19, PEX5L, PFAS, PFDN2, PFDN4, PFKFB2, PFKL, PFKM, PFKP, PFN1, PFN2, PGAM1, PGAM5, PGD, PGK1, PGLS, PGM1, PGM2, PGM2L1, PGP, PGRMC1, PGRMC2, PHACTR1, PHAF1, PHB1, PHB2, PHF24, PHGDH, PHPT1, PHYHIP, PHYHIPL, PI4KA, PICALM, PICK1, PIGK, PIK3CB, PIK3R4, PIN1, PIP4K2A, PIP4K2B, PIP4K2C, PIP5K1C, PITHD1, PITPNA, PITPNB, PITRM1, PKIA, PKLR, PKM, PKP4, PLAA, PLCB1, PLCD1, PLCXD3, PLD3, PLEC, PLEKHA1, PLEKHA6, PLEKHB1, PLLP, PLP1, PLPBP, PLPP3, PLS3, PLSCR4, PLXNA1, PLXNA4, PLXNB1, PMP2, PMPCB, PMVK, PNP, PNPLA6, PNPLA8, PNPO, PNPT1, PON2, POR, POTEI, PPA1, PPA2, PPFIA2, PPFIA3, PPFIA4, PPIA, PPIB, PPID, PPIF, PPM1A, PPM1B, PPM1E, PPM1F, PPM1H, PPME1, PPP1CB, PPP1CC, PPP1R12A, PPP1R21, PPP1R7, PPP1R9A, PPP1R9B, PPP2CB, PPP2R1A, PPP2R2A, PPP2R5C, PPP2R5D, PPP2R5E, PPP3CA, PPP3CB, PPP3R1, PPP5C, PPT1, PRAF2, PRCP, PRDX1, PRDX2, PRDX3, PRDX5, PRDX6, PREP, PREPL, PREX2, PRKAA1, PRKACA, PRKACB, PRKAR1A, PRKAR1B, PRKAR2A, PRKAR2B, PRKCA, PRKCB, PRKCE, PRKCG, PRKCSH, PRKDC, PRKRA, PRMT1, PRMT5, PRNP, PRPF19, PRPS1, PRPSAP2, PRR36, PRRT2, PRSS23, PRUNE2, PRXL2A, PRXL2B, PSAT1, PSD3, PSIP1, PSMA1, PSMA2, PSMA3, PSMA4, PSMA6, PSMA7, PSMB1, PSMB2, PSMB3, PSMB4, PSMB5, PSMB6, PSMB7, PSMC1, PSMC2, PSMC3, PSMC4, PSMC5, PSMC6, PSMD1, PSMD11, PSMD12, PSMD13, PSMD14, PSMD2, PSMD3, PSMD4, PSMD5, PSMD6, PSMD7, PSME1, PSMF1, PSPC1, PSPH, PTEN, PTGDS, PTGES2, PTGES3, PTGR1, PTGR3, PTK2, PTK2B, PTPA, PTPN11, PTPN23, PTPRA, PTPRD, PTPRE, PTPRS, PTPRZ1, PURA, PYGB, PYGM, QARS1, QDPR, RAB10, RAB11B, RAB11FIP5, RAB12, RAB14, RAB15, RAB18, RAB1A, RAB1B, RAB21, RAB23, RAB2A, RAB2B, RAB31, RAB35, RAB39B, RAB3A, RAB3B, RAB3C, RAB3GAP1, RAB3GAP2, RAB4A, RAB4B, RAB5A, RAB5B, RAB5C, RAB6A, RAB6B, RAB7A, RAB8A, RAB8B, RABEP1, RABGAP1, RABGGTA, RABIF, RABL6, RAC1, RAC3, RACK1, RAD23A, RAD23B, RAE1, RALA, RALB, RALGAPA1, RALGAPB, RAN, RANBP1, RANBP6, RANBP9, RANGAP1, RAP1A, RAP1GAP, RAP1GDS1, RAP2A, RAP2B, RAP2C, RAPGEF2, RARS1, RASA1, RASAL1, RBMX, RBP1, RCN1, RCN2, RDH11, RDX, REEP1, REEP2, REEP5, RELCH, REPS1, RETREG2, REV1, RFTN1, RGL1, RGS6, RGS7, RHBDD2, RHEB, RHOA, RHOB, RHOG, RHOT1, RHOT2, RIC8A, RIDA, RIMS1, RIMS3, RMDN3, RNH1, RNPEP, RO60, ROCK2, ROGDI, RPAP1, RPH3A, RPL10, RPL11, RPL12, RPL13, RPL13A, RPL14, RPL15, RPL18, RPL18A, RPL21, RPL23, RPL23A, RPL24, RPL27, RPL27A, RPL28, RPL3, RPL30, RPL31, RPL38, RPL4, RPL5, RPL6, RPL7, RPL7A, RPL8, RPL9, RPLP0, RPLP1, RPLP2, RPN1, RPN2, RPS10-NUDT3, RPS11, RPS12, RPS13, RPS14, RPS15A, RPS16, RPS18, RPS19, RPS2, RPS20, RPS21, RPS23, RPS24, RPS25, RPS27, RPS28, RPS3, RPS3A, RPS4X, RPS6, RPS6KA2, RPS7, RPS8, RPS9, RPSA, RRAS, RRM2B, RTCA, RTCB, RTN1, RTN3, RTN4, RTN4RL2, RTRAF, RUFY3, RUNDC3A, RUSF1, RUVBL1, RUVBL2, RYR2, S100A1, S100A13, S100B, S1PR1, SACM1L, SAMM50, SAR1A, SARS1, SARS2, SBDS, SBF1, SCAI, SCAMP1, SCAMP3, SCAMP4, SCAMP5, SCARB2, SCCPDH, SCFD1, SCG2, SCN2A, SCN2B, SCN3B, SCOC, SCP2, SCRN1, SCRN3, SDHA, SDHB, SEC11C, SEC13, SEC14L2, SEC22B, SEC23A, SEC24C, SEC31A, SEL1L, SELENBP1, SEMA4D, SEPTIN11, SEPTIN2, SEPTIN3, SEPTIN4, SEPTIN5, SEPTIN6, SEPTIN7, SEPTIN8, SEPTIN9, SERBP1, SERPINA1, SERPINB6, SERPINB9, SERPINI1, SET, SEZ6L2, SF3B1, SF3B3, SFPQ, SFXN1, SFXN3, SFXN5, SGIP1, SGTA, SGTB, SH3BGRL, SH3BGRL2, SH3BGRL3, SH3GL1, SH3GL2, SH3GL3, SH3GLB1, SH3GLB2, SHTN1, SIRPA, SIRT2, SIRT3, SIRT5, SKIC8, SKP1, SLC12A2, SLC12A5, SLC16A1, SLC16A7, SLC17A7, SLC1A2, SLC1A3, SLC1A4, SLC24A2, SLC25A1, SLC25A10, SLC25A11, SLC25A12, SLC25A22, SLC25A25, SLC25A27, SLC25A3, SLC25A4, SLC25A46, SLC25A5, SLC25A6, SLC27A4, SLC2A1, SLC2A3, SLC32A1, SLC3A2, SLC41A3, SLC44A1, SLC44A2, SLC4A10, SLC4A4, SLC6A1, SLC6A17, SLC7A14, SLC7A5, SLC8A1, SLC8A2, SLC9A6, SLIRP, SLK, SMAP1, SMAP2, SMYD5, SNAP25, SNAP91, SNCA, SNCB, SNCG, SND1, SNPH, SNRNP70, SNRPB2, SNRPD2, SNRPD3, SNRPE, SNTA1, SNU13, SNX1, SNX12, SNX2, SNX27, SNX3, SNX30, SNX4, SNX5, SNX6, SOD1, SOD2, SORBS1, SORT1, SPATA7, SPMIP3, SPR, SPRYD4, SPTA1, SPTAN1, SPTB, SPTBN1, SPTBN2, SPTBN4, SRC, SRCIN1, SRGAP2, SRGAP3, SRI, SRM, SRR, SRSF1, SRSF2, SRSF3, SRSF4, SRSF7, SSB, SSBP1, SSR1, ST13, STAT1, STIP1, STK32C, STK38L, STK39, STMN1, STMN3, STOM, STOML2, STRAP, STRN, STRN3, STUB1, STUM, STX12, STX1A, STX1B, STX4, STX7, STXBP1, STXBP3, STXBP5, STXBP5L, STXBP6, SUB1, SUCLA2, SUCLG1, SUCLG2, SUGT1, SULT4A1, SUMO2, SURF4, SV2A, SV2B, SVIP, SYN1, SYN2, SYN3, SYNCRIP, SYNE1, SYNGAP1, SYNGR1, SYNGR3, SYNJ1, SYNPO, SYNPR, SYP, SYPL1, SYT1, SYT12, SYT2, SYT7, TACC1, TAGLN2, TAGLN3, TALDO1, TANC2, TAOK1, TARDBP, TARS1, TBC1D10B, TBC1D15, TBC1D17, TBC1D24, TBC1D8B, TBC1D9B, TBCB, TBCC, TBCD, TBCE, TCEAL3, TCP1, TCP11L1, TECR, TF, TFAM, TFG, THNSL1, THOP1, THY1, TIAL1, TIAM2, TIMM13, TIMM44, TIMM50, TIMM8A, TIPRL, TJP1, TK2, TKT, TLN1, TLN2, TM7SF2, TMED10, TMED2, TMEM109, TMEM11, TMEM126A, TMEM163, TMEM205, TMEM33, TMEM65, TMEM70, TMOD1, TMOD2, TMPO, TMT1A, TMX2, TMX3, TMX4, TNPO1, TNPO2, TNR, TOLLIP, TOM1, TOM1L2, TOMM22, TOMM40, TOMM70, TPD52L2, TPI1, TPM1, TPM4, TPP1, TPP2, TPPP, TPPP3, TPRG1L, TPT1, TRAP1, TRAPPC10, TRAPPC3, TRIM28, TRIM3, TRIO, TRNT1, TSC22D1, TSFM, TSG101, TSGA13, TSLIG3B, TSN, TST, TTC1, TTC7B, TTLL12, TTN, TTR, TTYH1, TTYH3, TUBA1A, TUBA4A, TUBA4B, TUBA8, TUBAL3, TUBB, TUBB2A, TUBB4A, TUBB4B, TUBB6, TUFM, TWF2, TXN, TXN2, TXNDC17, TXNDC5, TXNL1, TXNRD1, TXNRD2, U2AF2, UBA1, UBA3, UBA5, UBA6, UBE2K, UBE2M, UBE2O, UBE2V2, UBE2Z, UBQLN1, UBQLN2, UBR4, UBXN1, UBXN6, UCHL1, UFD1, UFM1, UGGT1, UGP2, UNC13A, UQCC1, UQCR10, UQCRB, UQCRC1, UQCRC2, UQCRFS1, UQCRH, UQCRQ, USO1, USP10, USP14, USP5, USP7, USP9X, VAC14, VAMP1, VAPA, VAPB, VARS1, VAT1, VAT1L, VBP1, VCAN, VCL, VCP, VDAC1, VDAC2, VDAC3, VGF, VIM, VPS13A, VPS13C, VPS16, VPS18, VPS25, VPS26A, VPS26B, VPS29, VPS35, VPS41, VPS45, VPS4A, VPS50, VPS51, VSNL1, VTA1, WARS1, WASF1, WASF3, WASL, WBP2, WDR1, WDR13, WDR26, WDR37, WDR44, WDR47, WDR48, WDR7, WFS1, WIPI2, WNK2, XPNPEP1, XPNPEP3, XPO1, XPO7, XPOT, XRCC5, XRCC6, YARS1, YKT6, YWHAB, YWHAG, YWHAH, ZYX
